Paper: PMC4041995
Source: Rummagene, which extracts columns of genes from supplementary tables. Genes are given as human symbols even where the study used another organism, and not in the table's order.

Column: 12864_2013_Article_6082.nxml--Prostate_gene_symbol
Caption: As an example of the in vitro to in vivo transition, Table **2**  Top 50 up-regulated probe sets in the prostate tumor typeIL8CXCL6C10orf10ANGPTL4COL6A3CXCR7PTHLHIL32SCNN1GGNASKRT81MLLT11PODXLPMEPA1CA9RRM2SLC6A6ANLNIGFBP3PRRG4CXCL2COL3A1PTX3SOCS2DNAH5TOP2ACOL1A2PLAUMMP10TRIM9NME7KISS1RPDLIM4PBKPI3LOXL2BIRC3GLIS3KIF4AHLXCOL6A2
Genes (37): ACKR3 ADM ANGPTL4 ANLN CA9 COL1A2 COL3A1 COL6A3 COX6A1 COXFA4L3 CXCL1 CXCL2 CXCL6 CXCL8 DEPP1 DNAH5 GNAS HBE1 IGFBP3 IL32 INHBA KRT81 LAMB3 MLLT11 MMP10 PLAU PMEPA1 PODXL PRRG4 PTHLH PTX3 RRM2 SCNN1G SERPINB6 SLC6A6 SOCS2 TOP2A

Column: 12864_2013_Article_6082.nxml--Prostate_gene_symbol_1
Genes (41): ACKR3 ANGPTL4 ANLN BIRC3 CA9 COL1A2 COL3A1 COL6A2 COL6A3 CXCL2 CXCL6 CXCL8 DEPP1 DNAH5 GLIS3 GNAS HLX IGFBP3 IL32 KIF4A KISS1R KRT81 LOXL2 MLLT11 MMP10 NME7 PBK PDLIM4 PI3 PLAU PMEPA1 PODXL PRRG4 PTHLH PTX3 RRM2 SCNN1G SLC6A6 SOCS2 TOP2A TRIM9

Column: 12864_2013_6082_MOESM8_ESM.xlsx-Breast_P0-P1_GO-Unnamed_1
Caption: in Table 2, with transcripts showing potential mouse artifacts identified. Hemoglobin epsilon 1 (HBE1) [2176**8**]  Additional file 8: A) Top 50 up-regulated probe sets in 9 of 13 tumor types. Left table includes all probe sets, where mouse cross-hybridizing probe sets are shaded grey. Right table shows the top 50 up-regulated probe sets following removal of the cross hybridizing component. B) DAVID gene ontology (GO) functional annotation for each tumor model during transition from in vitro to in vivo growth. (XLSX 80 KB)
Genes (25): COL1A1 COL3A1 COX6A1 GPX3 HBE1 HELLS HERC6 IFI27 IFI44 IFI44L IFIT1 IFIT3 IFITM1 ISG15 MARCKS OAS1 OAS2 PRRC2C RASEF S100A2 S100A4 SERPINB6 SPG7 SRRM2 XAF1

Column: 12864_2013_6082_MOESM8_ESM.xlsx-Breast_P0-P1_GO-Unnamed_6
Genes (19): CFDP1 F13A1 FUS GPX3 HELLS HERC6 IFI27 IFI44 IFI44L IFIT1 ISG15 NKTR OAS1 OAS2 PRRC2C RASEF S100A2 SPG7 XAF1

Column: 12864_2013_6082_MOESM8_ESM.xlsx-CNS_P0-P1-Unnamed_1
Genes (39): ANKRD17 ARHGDIA ATRX BGN BRD2 BRD4 CAVIN1 CDC42BPA COL1A1 COX6A1 CTNNA1 DYNC1H1 EGFR EIF4G1 EZR HBE1 HSP90AB1 KLF13 KRAS LUZP1 MARCKS NSD3 PRRC2C RALBP1 RIF1 SECISBP2 SERPINB6 SMC3 SON SOX4 SPARCL1 SPEN SRRM2 TMEM259 TOP1 UBXN4 WASL ZBTB38 ZFP36L2

Column: 12864_2013_6082_MOESM8_ESM.xlsx-CNS_P0-P1-Unnamed_6
Genes (42): ABHD2 AP3D1 ASH1L ATRX BGN CALD1 CAVIN1 CDC42BPA DHX9 DYNC1H1 EGFR ELN ENC1 EZR FMNL2 FOXC1 GTSE1 HSP90AA1 KMT2A KRAS KTN1 LUZP1 NIPBL NSD3 PLEC PLEKHA2 PPIG PRRC2C RALBP1 RBBP6 RBM25 RIF1 SART3 SON SPEN TMEM259 UBN1 UBXN4 WNK1 ZBED1 ZBTB38 ZFP36L2

Column: 12864_2013_6082_MOESM8_ESM.xlsx-Lymph_P0-P1-Unnamed_1
Genes (34): ANKRD17 APP ARHGDIA ATP1B1 ATP2A3 CASP1 CD1C COL3A1 COL4A1 COX6A1 CXCL13 CYCS DUSP6 EIF4G1 FRZB GRB10 HBE1 KLF4 LOXL1 MARCKS NFIB PRRC2C RGS1 RGS13 RIF1 S100A6 SERPINB6 SGK1 SON TJP1 TMEM273 TOP1 TOX WNK1

Column: 12864_2013_6082_MOESM8_ESM.xlsx-Lymph_P0-P1-Unnamed_6
Genes (31): ANKRD36B ATP2A3 BAZ1A CARD16 CASP1 CD1C CXCL13 CYCS DYNC1H1 FCRL2 FRZB FUS GAPT LGALS3 LTAP1 NOL4 PDGFRA PLEKHA2 PREX1 PRRC2C PSME4 RGS1 RGS13 RIF1 RNASE6 SON SPEN TFEC TMEM273 WDR4 ZBED2

Column: 12864_2013_6082_MOESM8_ESM.xlsx-Melanoma_P0-P1-Unnamed_1
Genes (26): APOE ARHGDIB CDH11 COL1A1 COL1A2 COL3A1 COX6A1 CRYAB CXCR4 FOXM1 HBE1 IFI27 LOXL1 LYPD1 PAEP RBP1 S100A2 S100A4 SERPINB6 SH3BP4 TCF4 TMSB4X TRPM1 UCP2 VIM ZCCHC7

Column: 12864_2013_6082_MOESM8_ESM.xlsx-Melanoma_P0-P1-Unnamed_6
Genes (21): APOE ARHGDIB CENPM CXCR4 EDN3 FOXM1 HACD1 HELLS IFI27 ITPKB KLF2 LYPD1 MGP MKI67 PAEP RLBP1 S100A2 SERPINA5 SH3BP4 TRPM1 ZCCHC7

Column: 12864_2013_6082_MOESM8_ESM.xlsx-Ovarian_P0-P1-Unnamed_1
Genes (35): ANPEP BRD4 CA12 CDC42BPA CDH11 CDH17 CEMIP COL3A1 COX6A1 CRYAB EIF5A FABP1 GRK5 HBE1 KRT6B LGALS4 MYLK PI3 PIGR PNOC PRRC2C REG4 RPL37A S100A2 S100A4 S100A8 SERPINB6 SI SPEN SRRM2 TFF3 TMEFF2 TMEM158 TOP2A VIM

Column: 12864_2013_6082_MOESM8_ESM.xlsx-Ovarian_P0-P1-Unnamed_6
Genes (42): ANPEP ANXA10 ANXA13 CA12 CCL20 CDC42BPA CDH17 CEMIP CLRN3 FABP1 FN1 GRK5 GTSE1 H3-3A IGFBP2 KRT5 KRT6B MMP7 MUC4 MUC5B MYLK PDPK1 PI3 PIGR PNOC PRRC2C RBP4 REG4 RPL37A S100A2 S100A8 SCAF11 SERPINB3 SERPINB4 SI SPEN TFF3 THRAP3 TMEFF2 TMEM158 TOP2A XG

Column: 12864_2013_6082_MOESM8_ESM.xlsx-Renals_P0-P1-Unnamed_1
Genes (28): AQP1 C5orf46 CCL20 COL3A1 COX6A1 CP CRYAB DEFB1 FABP7 GNAS HBE1 IGFBP5 ITIH5 MAL MEST MGAT4A RASGRP1 RCAN2 RETREG1 RPL37A SEMA6A SERPINB6 SFRP2 SLC3A1 SORBS2 SULF2 TNFAIP6 VAV3

Column: 12864_2013_6082_MOESM8_ESM.xlsx-Renals_P0-P1-Unnamed_6
Genes (34): AGR2 ALDH8A1 AQP1 C5orf46 CCL20 CCR6 CDH1 CDH6 CP DEFB1 FABP7 GDA GNAS IGFBP5 ITIH5 MAL MAOB MBNL3 MEST MGAT4A NRCAM PIGR RASGRP1 RELN RPL37A SEMA6A SFRP2 SLC3A1 SORBS2 SULF2 TNFAIP6 UGT3A1 UPK1B VAV3
